Source: Rummagene, which extracts columns of genes from supplementary tables. Genes are given as human symbols even where the study used another organism, and not in the table's order.

Genes (9): ABCB11, ABCG2, SLC22A8, SLC47A1, SLC47A2, SLCO1B1, SLCO1B3, UGT1A1, UGT1A3
Column: JCPH-66-0-s001.pdf-3-Assay

Paper: PMC12709667
